Gene lists read by software from the paper's tables and supplementary files (Rummagene). Names were converted to human gene symbols, whatever the organism studied; row order is not kept.

Genes (6): CCND1, IL6, CCNA1, PCNA, MCM2, RPL22
Column: biomolecules-11-00932.nxml--Gene_Symbol
Caption: °C/15 s, 60 °C/30 s and 72 °C/30 s. All primers are displayed in **Table 1**  Primer informationMCM2IL-6IL-8PCNACCNA1CCND1LCN2/NGALRPL22

Paper: PMC8301966
